Gene lists read by software from the paper's tables and supplementary files (Rummagene). Names were converted to human gene symbols, whatever the organism studied; row order is not kept.

Genes (15): ALK ATM BRAF EGFR EIF1AX KEAP1 MET MRC1 NF1 PIK3CA RB1 RET STK11 TERT TP53
Column: fonc-09-01390.nxml--Unnamed_0

Paper: PMC6928194
